Paper: PMC10935835
Gene lists read by software from the paper's tables and supplementary files (Rummagene). Names were converted to human gene symbols, whatever the organism studied; row order is not kept.

Column: 40001_2024_1732_MOESM1_ESM.docx-1-Common_name
Genes (7): HSP90AA1, MCL1, NTRK2, PDGFRB, PIK3R1, PRKCA, SYK

Column: 40001_2024_1732_MOESM1_ESM.docx-1-Common_name_1
Genes (7): BCL2, CHRM2, FLT3, JAK1, MAP2K1, PIK3CG, PTK2

Column: 40001_2024_1732_MOESM1_ESM.docx-1-Common_name_2
Genes (6): CCND1, FLT1, GYS1, IL2, KIT, MTOR

Column: 40001_2024_1732_MOESM1_ESM.docx-1-Common_name_3
Genes (6): EGFR, IL6, MAPK3, NFKB1, PGF, VEGFA

Column: 40001_2024_1732_MOESM1_ESM.docx-1-Common_name_4
Genes (6): IKBKB, KDR, MAPK1, MDM2, MET, PIK3CA

Column: 40001_2024_1732_MOESM1_ESM.docx-1-Common_name_5
Genes (6): AKT1, CDK2, ERBB2, FGFR1, JAK2, PIK3CD

Column: 40001_2024_1732_MOESM1_ESM.docx-1-Common_name_6
Genes (6): CDK4, IGF1R, INSR, JAK3, NTRK1, TP53

Column: 40001_2024_1732_MOESM1_ESM.docx-2-node_name
Genes (26): BCL2, CDK2, CDK4, CHRM2, FGFR1, FLT1, FLT3, GYS1, IGF1R, IKBKB, INSR, JAK3, KDR, KIT, MAP2K1, MET, NFKB1, NTRK1, NTRK2, PDGFRB, PGF, PIK3CD, PIK3CG, PRKCA, PTK2, SYK

Column: 40001_2024_1732_MOESM1_ESM.docx-3-node_name
Genes (18): AKT1, CCND1, EGFR, ERBB2, HSP90AA1, IL2, IL6, JAK1, JAK2, MAPK1, MAPK3, MCL1, MDM2, MTOR, PIK3CA, PIK3R1, TP53, VEGFA
